Gene lists read by software from the paper's tables and supplementary files (Rummagene). Names were converted to human gene symbols, whatever the organism studied; row order is not kept.

Genes (1261): ZNF14, HAND2, TCFL5, SALL1, BNC2, ZNF641, AHCTF1, DR1, THAP2, MEF2D, CCDC17, ZNF469, MBNL2, ZNF92, ZNF219, ZNF575, KLF15, ZNF317, ZNF404, DLX4, RARA, FOXS1, ZFPM1, ESR1, PHF19, NR2F1, PRDM16, ZNF605, ZFAT, ZNF587, NEUROD2, ZNF763, ZNF3, ZFP90, ONECUT1, KAT7, ZBTB43, ZKSCAN2, ZNF775, FOXJ2, ZNF77, TFAP2B, ZNF512, AEBP1, ZNF600, ZNF703, ZNF236, ZNF784, ZNF552, ZBTB11, ZNF266, ZNF708, ZNF517, ZNF639, ZNF714, ZFP62, EGR3, ETV2, ZNF648, ZFHX3, RBSN, BATF3, DEAF1, ZBED4, SLC2A4RG, ZFP69B, PPARA, NFATC2, RARG, ZNF7, ZNF581, ZNF506, STAT4, RBCK1, ZNF808, NFAT5, ZNF831, SCRT2, ZNF580, CUX2, ZNF544, ZNF268, MEIS1, ZNF365, TBX2, ARID3C, TCF12, ZSCAN30, ZNF488, TFEB, TEAD4, ZNF347, TTF1, RFX3, FIZ1, ZBTB40, ANHX, CEBPD, ZSCAN21, KLF12, NR1H4, PATZ1, TBX5, SP1, CXXC4, MNT, ZKSCAN8, ZNF697, TCF20, FBXL19, IRX5, LYL1, ZNF529, KLF3, ZFP14, EBF4, BHLHE40, ZNF250, ZNF10, E2F8, ZNF316, ZNF888, ZNF770, THAP9, ZNF212, ZNF320, NR1H3, ASCL1, ZBTB47, ZBED2, TFDP1, IKZF1, ZHX2, BACH2, ZNF791, ZNF841, ZNF362, ZNF397, ZNF12, CARF, ZNF180, ZNF783, ZHX3, TFAP2E, ZFP3, SMAD9, YBX1, MAFB, ZNF592, ZBTB39, BATF2, MEOX2, ZKSCAN5, ZBTB4, KLF10, ZBTB34, THAP3, FOXO1, MLXIP, ZNF525, GMEB2, ZBTB42, ZNF569, POU2F1, OSR2, OVOL1, ZNF414, AHR, ZNF471, ZNF335, ELF1, MTF2, ZNF221, LBX2, ATF3, TRPS1, TFCP2, ZKSCAN7, ZNF570, TEAD3, HNF1A, SAFB, ZFPM2, PA2G4, FOXH1, KLF9, ZIC4, SIX1, SCAND3, ZNF423, ETV3, ZNF454, ZNF614, ZNF536, TMF1, NKX6-1, ONECUT2, NRF1, ZBTB24, ZNF74, DRAP1, REPIN1, HMG20A, ZNF71, VEZF1, KLF5, ZNF562, RXRA, ZNF90, TBX6, ZNF578, ZNF827, BATF, ZNF483, HBP1, ZNF107, ZNF302, ZEB1, NR6A1, L3MBTL1, ZNF568, ZNF207, ZNF385B, ETV4, ZNF358, BRF2, ZEB2, ZNF121, TBP, PIN1, ZNF726, SCMH1, LHX6, GATAD2B, ZNF669, ZBTB21, CENPB, ZNF140, MYBL2, STAT6, ZBTB37, SMAD5, ZNF100, ZIC5, AKAP8L, CPEB1, ZNF141, FOXC2, STAT2, NFKB2, HOMEZ, JDP2, MGA, ZNF845, RXRB, RUNX2, ZNF234, ZNF93, BARX2, NFE2L1, ZNF740, ZNF846, ZNF730, ZBTB20, ZSCAN5A, RORB, MBD4, TCF4, ARNT2, HIC2, NFYB, HOXB13, HSF1, SOX11, SREBF2, E2F2, KLF2, PAX6, NCOA2, ETV5, RUNX3, SP5, PITX1, TFAP2D, ZNF391, FLI1, ZNF286A, SOX5, RFX5, ZBTB18, CSRNP3, SP140, FOXM1, TEAD2, ZNF385C, FOXJ3, FOXF1, ZXDC, GRHL1, ZNF69, CREB3, ZNF17, TCF7, ZNF155, ZNF398, PAX9, ZNF660, HOXB4, LIN28B, ZNF419, EGR1, HIF3A, TRAFD1, ZNF727, ZBTB16, ZNF561, REST, TCF7L2, ZSCAN18, FOXA1, THAP6, TWIST2, RELB, IRF7, PAX7, ZNF445, MSANTD1, PCGF2, NR4A2, ZNF239, ZNF169, GLMP, ATMIN, GATA4, BAZ2A, ZBTB12, DDIT3, ZNF283, ZNF823, ZNF280B, MXD1, IRF6, EEA1, ZNF415, ZNF707, HEY2, TBX10, ZNF267, ZGPAT, HES4, ZIK1, PDX1, ZNF621, NR1I3, ZNF23, ZNF274, RREB1, MYPOP, SOX10, ZNF510, MSX1, PROP1, ZIC1, BAZ2B, BCL11A, ZNF836, IRF5, ZNF35, PHF1, ZNF597, ZNF850, KDM2A, RBPJL, SPI1, ZNF891, FOXD3, SOX4, ZNF429, ZNF814, E2F7, GATA5, NFATC1, ZNF493, ZNF667, PLAG1, POU2AF1, ZNF624, ATF1, ZNF225, ZGLP1, USF2, PRDM10, TGIF1, NRL, PPARD, ZNF136, NFE2L3, LCORL, HNF4G, IRF1, ZKSCAN4, REL, ZNF253, ZNF233, ZBTB26, GLYR1, MAFK, ZNF30, HOXA2, ARID2, IRF8, HIF1A, PURB, GPBP1, FOXN3, ZNF366, SOX2, PCGF6, PRDM5, KMT2B, ZNF430, ZNF292, ZNF66, FOXN2, FOSL2, MXD4, ZNF117, ZSCAN25, ZNF446, PRDM15, YBX3, ATF6B, DACH1, ZNF594, KMT2A, ZBTB22, ZSCAN9, SALL4, ZBTB41, ZNF22, ZBTB46, AKNA, ZNF181, NR2E3, E2F4, NPAS2, ZNF717, VENTX, RORC, MLXIPL, ZNF681, ZBED11, MYCN, MAF, ZNF33A, NFIL3, MAX, SGSM2, TCF3, PKNOX1, GATA3, EBF1, FOXP1, DNTTIP1, FOS, TIGD2, DMTF1, ANKZF1, THAP11, WT1, ZNF549, ZFP28, TFAP2C, ZNF24, ZNF618, TAL1, FOXJ1, ZNF280D, ESRRA, ZNF746, MNX1, MEF2C, ZBTB45, ZNF57, MLX, SCML4, ZNF324B, MEIS3, IRF9, LCOR, JUND, DMRTC2, STAT3, NPAS4, GLI4, ZNF572, RARB, ZNF45, TET3, ZNF771, MYT1L, GABPA, MYNN, HOXC12, CREB5, GTF2B, JAZF1, ZBED5, NR3C1, ZNF766, ZNF778, EPAS1, DLX6, ZNF165, KLF13, ZNF516, SKOR1, MYCL, ZNF503, MYSM1, PRDM1, BBX, EBF2, MSANTD3, NFATC4, ZNF761, LEF1, ZBTB7B, BPTF, ZNF700, KDM5B, ATOH7, FOXO6, SATB1, ZFP37, ZFP30, ZNF281, ZNF341, TF, NAIF1, ZNF8, ZNF865, HES7, ZNF408, SOX13, MEOX1, GMEB1, TCF21, NR1D2, ZNF676, SP140L, CREB3L2, EHF, HOXC4, ZNF696, SP100, CENPA, TSHZ1, ZNF786, ZNF426, GFI1, GTF2IRD2B, ZNF655, MYB, ZNF518A, TERF1, NFYA, PBX1, TP73, HOXB3, ZSCAN23, SATB2, HLF, ZNF687, NFATC3, FLYWCH1, ASH1L, ZFP64, ZNF574, SNAI2, TBX3, KIN, CC2D1A, CREB3L4, BCL6, ZNF644, BARX1, LHX2, ZNF28, ZNF200, MXD3, BMAL2, CIC, ZNF653, ZNF608, SOX8, KLF11, ADNP, FAM170A, ZBTB35, EGR2, ZNF467, CSRNP2, TBX18, HNF1B, ZNF837, AEBP2, ZNF835, ZNF626, ZNF852, ZNF551, ZBTB17, NCOA1, ZNF678, RAG1, TET1, TGIF2, IRF2, TSC22D1, ZNF728, HIVEP1, NME2, ATF5, MTERF1, CBX2, ZNF609, ZNF385A, ZNF736, ZNF668, LIN28A, ZNF285, ZNF417, TPRX1, RFX2, CRX, ZFP82, ZNF615, ZNF217, ZNF37A, ZNF853, ZSCAN12, TEAD1, ZNF500, ZNF706, STAT5A, ZNF646, PURA, DZIP1, NR1I2, ZNF470, ZMAT4, IKZF5, TBR1, THYN1, MYRFL, SOX12, ZNF776, CREBZF, PRDM8, KDM2B, TSHZ2, ZNF491, FOXK1, PRDM6, ARID5A, SETBP1, PLAGL1, ZNF326, XBP1, AKAP8, ZNF879, NACC2, ZBTB8A, ZNF195, ERG, PLSCR1, ZNF627, SIX5, FOXQ1, ARID5B, GLI1, ZNF227, ZNF793, ZBTB6, ZNF112, ZNF142, HSF5, ZNF543, THRB, KLF6, TIGD7, NFIB, ZNF385D, ZSCAN29, SHOX2, ZNF319, TIGD1, FOXN4, ZNF416, ZNF91, ZNF440, ZNF184, ZBTB7C, HIVEP2, ZSCAN26, NPAS1, THAP7, ZNF337, JUN, STAT1, ZNF683, ZNF143, ZNF331, GZF1, VAX1, ATF7, MECOM, ZNF611, MYT1, ZNF546, ZC3H8, ISL2, ZBTB10, THRA, POU2F2, ZNF619, ZNF214, DNMT1, ZNF468, ZNF213, ZNF563, VDR, MBD2, SPIB, ZNF589, ZNF586, KLF16, ZNF70, DMRTA1, MYF6, PAX3, SETDB2, ZNF665, ZNF628, HSF4, ESRRG, ZBTB49, ZNF132, USF1, ZNF300, ELF2, ZBTB48, ZNF26, EOMES, IKZF4, HOXD8, ZNF226, ZNF34, NR3C2, SMAD3, ZNF146, ZNF800, ZNF521, KLF7, ZNF689, ZNF583, EVX1, FOSB, ZNF566, ZNF787, ZNF79, ZBTB14, ZNF19, DBP, MTERF3, ZNF585A, GLI2, ATF2, ZNF860, ZNF805, ZNF420, ZNF395, SMAD1, ZNF704, ZNF48, RFX7, TRERF1, ZNF264, MXI1, ZNF80, ZNF296, ARNT, ZNF76, ZNF507, ETV6, ZNF792, VSX1, NFX1, ZNF747, GLI3, HMG20B, ZNF688, ZNF442, ZNF799, ZNF718, ZBTB2, ZBED6, HES2, TFEC, EMX2, ZNF354C, ZNF410, TSHZ3, ZNF25, CEBPG, SMAD4, ZNF554, ZIC2, E4F1, THAP5, FOXC1, RLF, PPARG, GPBP1L1, POU5F2, SCX, EBF3, ZNF555, TBX21, ZNF354B, RBAK, ZNF345, ZKSCAN1, FOXN1, TERF2, ZNF829, PBX4, ATOH8, PROX1, IKZF3, CEBPB, BCL11B, ZNF576, PRDM2, PRDM4, SP110, ZNF43, ISX, HOXA13, ZFP91, PREB, ZBTB7A, ZFHX4, ZNF133, CDX1, ZNF282, ZNF473, IRF3, ZNF777, ZNF329, FOXP4, ZNF346, MAFF, SOX18, ETV7, PGR, ZNF785, ZNF684, NR4A1, CREM, CXXC1, CASZ1, ARID3A, SKIL, TCF7L1, ZNF664, TBPL1, ZFP1, PKNOX2, ZNF813, ZNF528, SP2, SP4, LHX3, HOXB7, MYOG, CXXC5, ZNF443, ZNF160, ZNF773, IRX6, ZNF232, HINFP, ZBTB3, ZNF550, MAFG, ZNF692, ERF, ZNF524, ZNF701, ZNF436, ZNF32, BCL6B, SREBF1, CDC5L, FOXG1, GLIS2, ZNF530, ZNF629, ZNF18, UBP1, ZNF257, PEG3, DOT1L, ZFP41, SRCAP, ZNF598, ZNF680, SON, HOXB6, CAMTA1, PRMT3, TFDP2, KLF17, IKZF2, ZNF484, ZNF460, NR5A2, HOXA9, HIC1, L3MBTL4, KLF4, FOSL1, ZNF432, PHF20, ZNF595, ZNF84, CREB3L1, ZNF844, CDX2, PAX2, MKX, ZNF682, ZNF222, ETV1, ZNF334, PBX3, HOXB9, KCMF1, SPEN, RFX1, ZNF547, ZNF497, THAP8, ZNF134, FOXA2, ZNF44, ZNF526, POU5F1, ZNF197, SMYD3, IRF4, TEF, JRK, CEBPZ, MSC, ETS2, CEBPA, CUX1, MITF, ZSCAN2, ATF6, ZNF710, ZNF789, OSR1, SALL2, ZNF431, L3MBTL3, NFIX, BMAL1, ZNF558, ZNF514, USF3, BHLHE41, SNAPC2, OVOL2, TIGD6, ZNF407, ZNF782, GBX1, SOX9, NFE2L2, NFIC, LIN54, ATF4, CENPT, ZNF518B, FOXD4, ZNF577, TBX15, ZNF418, ZSCAN20, NFKB1, ZNF318, ZKSCAN3, ZNF367, GATAD2A, CLOCK, ZNF774, ZNF382, SNAI1, ZNF519, TBX20, ELK3, PLAGL2, SAFB2, ZNF677, FOXL1, HOXA3, ZNF584, TP63, FOXK2, ZNF772, ZNF579, ZNF394, HMGA1, MYBL1, GATA2, ZNF596, ZNF428, ZNF235, ZNF350, ZNF699, ZNF671, ZNF540, ARHGAP35, HLX, POU3F3, SPIC, ZNF444, MBD1, MEF2B, HNF4A, ZNF224, ZNF672, ST18, ZNF462, ZSCAN22, FOXF2, ZNF502, POU6F2, ZNF587B, JUNB, PBX2, NR4A3, ZNF480, AHDC1, ZNF512B, ZNF616, ZNF532, ZNF567, ZNF780B, NR1D1, TLX1, NHLH2, HES6, ZNF16, CHAMP1, ZHX1, NR2C2, E2F5, SIX4, MEIS2, TP53, GLIS3, WIZ, ZNF513, CREB3L3, GRHL2, ZNF75A, SNAPC4, ZNF202, NPAS3, FOXP2, HIVEP3, MZF1, BHLHE22, RORA, XPA, NR2E1, ZNF124, PITX2, FEZF2, MYRF, ZNF571, ZNF821, ZNF790, NFIA, ZNF607, ZNF487, TOPORS, CAMTA2, GTF3A, ZNF804A, ZBED3, ZNF85, FOXA3, ZFHX2, E2F6, CGGBP1, ZNF486, SKI, FOXO3, ZNF559, HMGA2, NCOA3, ZNF205, TIGD5, ESR2, HMGN3, ZNF713, ASCL2, RUNX1, YY1, HMBOX1, ZNF248, NFYC, ADNP2, STAT5B, ZNF721, MBD6, GTF2IRD1, RFX4, ZBTB25, POGK, ZNF383, NR2F2, ZNF260, ZNF277, LMX1B, ZNF441, ZNF251, ZNF333, ZNF654, ZNF548, GTF2I, PHF21A, CHCHD3, MSANTD4, YBX2, ZNF830, HSF2, ZNF764, ZNF254, HEY1, ZNF610, ELF5, ZNF287, BHLHA15, TET2, ZNF263, HHEX, ZNF511, HOXB2, ELF3, PRR12, ZNF527, CREB1, NR2F6, FOXI2, ZNF384, NOBOX, MYC, SNAPC5, ZBTB38, ZBTB5, ZNF2, ZNF816, ZNF652, ZNF33B, E2F1, SRF, HOXD3, DPF3, NFXL1, SOX17, MEF2A, RBPJ, MTERF4, ZNF83, ZNF276, ZNF324, ZNF189, MAZ, POU5F1B, ZNF662, HEYL, ZNF148, CREBL2, GRHL3, PRDM9, SOX6, TBX19, ZNF135, ZNF439, ZBTB44, ZBTB1, CTCFL, ZNF606, MTERF2, SP3, EVX2, SNAI3, ZNF138, THAP1, ZNF256, ZNF425, ZNF496, ZNF768, THAP4, HOXC6, POU4F1, ZNF691, ZNF573, RELA, ZNF215, ZNF780A, PAX5, ZNF229, ZNF101, SETDB1, ZNF599, ZNF675, ZNF208, HOXC10, ZNF343, ZNF585B, JRKL, HES1, BACH1, ETS1, GLIS1, TBX1, ZNF880, ARID3B, ZNF501, NR2C1, LHX1, ZNF451, E2F3, ELK4, REXO4, CSRNP1, CTCF, ZNF354A, ZNF211, PRRX1, DPF1, ZNF154, GATA6, VAX2
Column: 13148_2025_1945_MOESM2_ESM.xlsx-17-Supplementary_Table_17_Overview_of_number_of_targets_genes_shared_with_THRB

Paper: PMC12323057 (part 2 of 2)
